Gene lists read by software from the paper's tables and supplementary files (Rummagene). Names were converted to human gene symbols, whatever the organism studied; row order is not kept.

Genes (17): ELP3, HDAC11, KAT2B, KAT2A, TCF7L2, MBP, MAL, ID2, HDAC8, HDAC1, JAG1, KAT5, MOG, HDAC2, TCF4, SOX2, HDAC3
Column: v1.xml-Table_3-Gene

Genes (21): KAT6A, SOX2, EP300, MBP, HDAC2, KAT5, ELP3, TCF4, MAL, HDAC1, TCF7L2, HDAC8, HDAC11, KAT2B, CREBBP, ID2, KAT2A, JAG1, MOG, KAT6B, HDAC3
Column: v1.xml-Table_3-Approved_symbol

Paper: PMC3081530
